Paper: PMC9684529
Gene lists read by software from the paper's tables and supplementary files (Rummagene). Names were converted to human gene symbols, whatever the organism studied; row order is not kept.

Column: 41598_2022_20096_MOESM1_ESM.xlsx-ST2_KEGG_Glycolysis_Gluconeogen-gene; 41598_2022_20096_MOESM1_ESM.xlsx-ST2_KEGG_Glycolysis_Gluconeogen-symbol
Caption: pathway with the vast majority of the significant genes consistently downregulated (see Supplementary Tables **2**)  Supplementary Information
Genes (62): ACSS1, ACSS2, ADH1A, ADH1B, ADH1C, ADH4, ADH5, ADH6, ADH7, AKR1A1, ALDH1A3, ALDH1B1, ALDH2, ALDH3A1, ALDH3A2, ALDH3B1, ALDH3B2, ALDH7A1, ALDH9A1, ALDOA, ALDOB, ALDOC, BPGM, DLAT, DLD, ENO1, ENO2, ENO3, FBP1, FBP2, G6PC1, G6PC2, GALM, GAPDH, GCK, GPI, HK1, HK2, HK3, LDHA, LDHAL6A, LDHAL6B, LDHB, LDHC, PCK1, PCK2, PDHA1, PDHA2, PDHB, PFKL, PFKM, PFKP, PGAM1, PGAM2, PGAM4, PGK1, PGK2, PGM1, PGM2, PKLR, PKM, TPI1

Column: 41598_2022_20096_MOESM1_ESM.xlsx-ST2_KEGG_Glycolysis_Gluconeogen-alias
Caption: pathway with the vast majority of the significant genes consistently downregulated (see Supplementary Tables **2**)  Supplementary Information
Genes (49): ACSS1, ACSS2, ADH1A, ADH1B, ADH1C, ADH4, ADH5, ADH6, ALDH1A3, ALDH1B1, ALDH2, ALDH3A1, ALDH3A2, ALDH3B2, ALDH7A1, ALDOB, BPGM, DLAT, DLD, ENO1, ENO2, ENO3, FBP2, G6PC1, G6PC2, GALM, GAPDH, GCK, GPI, HK2, HK3, LDHA, LDHAL6A, LDHAL6B, LDHB, LDHC, PCK1, PCK2, PDHA1, PDHA2, PDHB, PGAM1, PGAM2, PGK1, PGK2, PGM1, PGM2, PKM, TPI1

Column: 41598_2022_20096_MOESM1_ESM.xlsx-ST3_GO_Glycolytic_Process-gene; 41598_2022_20096_MOESM1_ESM.xlsx-ST3_GO_Glycolytic_Process-symbol
Caption: pathway with the vast majority of the significant genes consistently downregulated (see Supplementary Tables **2**)  Supplementary Information
Genes (81): ACTN3, ADPGK, ALDOA, ALDOB, ALDOC, APP, ARL2, ARNT, BPGM, CBFA2T3, CHEK1, DDIT4, DHTKD1, EIF6, ENO1, ENO2, ENO3, ENO4, ENTPD5, EP300, FBP1, FOXK1, FOXK2, GALK1, GAPDH, GAPDHS, GCK, GIT1, GPD1, GPI, HDAC4, HIF1A, HK2, HK3, HKDC1, HTR2A, IFNG, IGF1, INS, INSR, JMJD8, LDHA, MLXIPL, MYC, NCOR1, NUPR1, OGDH, OGDHL, OGT, P2RX7, PFKFB1, PFKFB2, PFKL, PFKM, PFKP, PGAM1, PGAM2, PGAM4, PGK1, PGK2, PGM1, PKLR, PKM, PPARA, PRKAA1, PRKAA2, PRKAG1, PRKAG2, PRKAG3, PRXL2C, PSEN1, SIRT6, SLC2A6, SLC4A1, SLC4A4, STAT3, TIGAR, TPI1, TREX1, ZBTB20, ZBTB7A

Column: 41598_2022_20096_MOESM1_ESM.xlsx-ST3_GO_Glycolytic_Process-alias
Caption: pathway with the vast majority of the significant genes consistently downregulated (see Supplementary Tables **2**)  Supplementary Information
Genes (65): ACTN3, ALDOB, ARL2, ARNT, BPGM, CBFA2T3, CHEK1, DDIT4, DHTKD1, ENO1, ENO2, ENO3, ENO4, ENTPD5, EP300, FOXK1, FOXK2, GALK1, GAPDH, GAPDHS, GCK, GIT1, GPD1, GPI, HDAC4, HIF1A, HK2, HK3, HKDC1, IFNG, IGF1, INS, INSR, JMJD8, LDHA, MLXIPL, MYC, NCOR1, OGDH, OGDHL, OGT, P2RX7, PFKFB1, PFKFB2, PGAM1, PGAM2, PGK1, PGK2, PGM1, PKM, PPARA, PRKAG1, PRKAG2, PRKAG3, PRXL2C, PSEN1, SIRT6, SLC2A6, SLC4A1, SLC4A4, STAT3, TIGAR, TPI1, ZBTB20, ZBTB7A

Column: 41598_2022_20096_MOESM1_ESM.xlsx-ST4_GO_Apoptotic_Response_ER_St-gene; 41598_2022_20096_MOESM1_ESM.xlsx-ST4_GO_Apoptotic_Response_ER_St-symbol
Caption: pathway with the vast majority of the significant genes consistently downregulated (see Supplementary Tables **2**)  Supplementary Information
Genes (63): AIFM1, APAF1, ATF4, ATP2A1, ATP2A3, BAG6, BAK1, BAX, BBC3, BCL2, BCL2L1, BCL2L11, BOK, BRSK2, CASP4, CEBPB, CHAC1, CREB3, CREB3L1, DAB2IP, DDIT3, DNAJC10, EIF2AK3, ERN1, ERN2, ERO1A, ERP29, GRINA, HERPUD1, HSPA1A, HYOU1, ITPR1, LRRK2, MAGEA3, MAP3K5, NCK1, NCK2, OPA1, PARK7, PDX1, PMAIP1, PML, PPP1R15A, PRKN, PTPN1, PTPN2, QRICH1, RNF183, RNF186, SELENOK, SELENOS, SERINC3, SIRT1, SYVN1, TMBIM6, TMEM117, TNFRSF10B, TP53, TRAF2, TRIB3, TXNDC12, WFS1, XBP1

Column: 41598_2022_20096_MOESM1_ESM.xlsx-ST4_GO_Apoptotic_Response_ER_St-alias
Caption: pathway with the vast majority of the significant genes consistently downregulated (see Supplementary Tables **2**)  Supplementary Information
Genes (58): AIFM1, APAF1, ATP2A1, ATP2A3, BAG6, BAK1, BAX, BBC3, BCL2, BCL2L1, BOK, BRSK2, CASP4, CEBPB, CHAC1, CREB3, CREB3L1, DAB2IP, DDIT3, DNAJC10, EIF2AK3, ERN1, ERN2, ERO1A, ERP29, GRINA, HERPUD1, HSPA1A, HYOU1, ITPR1, LRRK2, MAGEA3, MAP3K5, NCK1, NCK2, OPA1, PARK7, PDX1, PML, PPP1R15A, PRKN, PTPN1, PTPN2, QRICH1, RNF183, RNF186, SELENOK, SELENOS, SERINC3, SYVN1, TMBIM6, TMEM117, TNFRSF10B, TP53, TRAF2, TRIB3, WFS1, XBP1
